Paper: PMC8261504 (part 78 of 183)
Source: Rummagene, which extracts columns of genes from supplementary tables. Genes are given as human symbols even where the study used another organism, and not in the table's order.

Column: ADVS-8-2101458-s013.xlsx-S_Table_8_3_GSE21032-Unnamed_336
Caption: Supporting Table 8.3  Click here for additional data file
Genes (177): ACSL5, ADAM9, AEBP1, AGFG1, AGPAT4, AICDA, AKAP13, ANXA9, AP1S2, APOBEC3A, ARG1, ARHGEF4, ARPC5L, ATF5, ATOSB, ATP5PF, AURKA, BAX, BBS5, BCL2, BEX4, BHLHE41, BID, BNIP3L, CACNA1G, CACNA1S, CALML5, CCT5, CDH13, CDKN2D, CELF1, CEP290, CFB, CHEK1, CHI3L1, CHIC1, CHN2, CMC1, COL11A1, COL18A1, COMMD8, COPG1, COQ10B, CREB3L1, CTF1, CYP11A1, CYP11B1, CYP2F1, DAAM1, DAB2, DAG1, DDX17, DPY19L4, EDN3, EGLN3, EIF2AK2, ELAPOR1, EMP1, FGF17, FRAT2, GALNT11, GJB6, GLB1L3, GMFG, GPRIN3, GSDMD, GXYLT1, H3C10, IARS2, IL10, INTS8, IRS1, IRS2, KCNA3, KLF2, KLF7, KTN1, LBR, LDHC, LIG1, MELK, MICALL1, MPV17L2, MPZL1, MRPL34, MSI2, NDUFS1, NEUROD4, NFKBIA, NOL3, NUP107, ODC1, OR6A2, OSBP, PCBP1, PCDHGA11, PDCD2, PDE1C, PDIA5, PEX1, PFKP, PI4KB, PIK3R2, PITPNC1, PLVAP, PNMA2, POLD1, POLR2I, POMK, PORCN, PPM1D, PPM1N, PRKCSH, PRSS23, PSMD13, PTGIR, PTHLH, RAB31, RABGGTB, RBP2, RFK, ROS1, RPL22, RPS3A, RRP1, SAR1A, SAT1, SCGB1A1, SELENOW, SENP3, SENP8, SETDB1, SH3BP5, SH3GLB2, SKP2, SLC11A2, SLC17A1, SLC25A13, SLC4A11, SLC6A14, SLK, SMG7, SMIM26, SMPDL3A, SNRNP25, SOWAHA, SPIB, SPON2, SRSF3, SSX3, TACC1, TACR2, TAPBPL, TDRKH, TGM3, TIMMDC1, TLN2, TPRG1L, TRAK2, TRIB2, TRIM44, TRIO, TRRAP, TSEN54, TUBA1C, UBD, UBE2Q1, UNC13B, USP28, VANGL2, WDR7, WNT2, XCL1, YWHAB, ZNF43, ZNF479, ZNF493

Column: ADVS-8-2101458-s013.xlsx-S_Table_8_3_GSE21032-Unnamed_337
Caption: Supporting Table 8.3  Click here for additional data file
Genes (173): ACOT13, ACYP1, ADPRM, ALDH1A3, ANKRD28, ANP32A, ARFGAP3, ATP5F1B, ATXN10, AXL, B2M, BAD, BCAP29, BOLA1, BTG2, C6orf132, CACNA2D4, CACNB1, CAMK2D, CBARP, CBLB, CD70, CEBPG, CENPK, CEP63, CFAP69, CLCF1, COL28A1, CSTF3, CTSG, CXCL10, DACT1, DAPK1, DMRTA1, DOK4, DPH7, DPYSL4, DRC5, DSP, DYNLL2, ELK1, ELOVL5, EMD, ESRP1, ETV6, EZH2, FAM199X, FGL1, FST, GABRQ, GALNS, GALNT11, GALNT4, GCDH, GJB4, GLB1L2, GLRX, GMPR, GNA15, GNAI1, GRK3, GRPEL1, HIVEP2, HNMT, IMPACT, ITGB3, ITPR2, IZUMO4, KANK3, KCNK1, KCNK10, KDM1B, LAMA4, LAPTM5, LGI1, LMO2, LRR1, LRRC42, LRRFIP1, LSM7, MAGED1, MED22, MET, MIPEP, MKRN1, MPPED2, MSH3, MT1E, MT1G, MT2A, MYB, MYLIP, MYOF, NCK2, NFATC2, NME1, NOP56, NPM3, NR2F2, NSMCE1, NUDT21, NUP58, NUP88, OARD1, OPN3, OR1L3, P4HA2, PAQR8, PBXIP1, PGK1, PIN4, PLCG2, PPP1R15A, PPP2R5C, PTK2, QPCT, RAD18, RBBP8, RBM8A, RGS14, RIPOR3, RPS12, RRAGA, RSPH6A, SAA1, SAP30BP, SCAPER, SEC13, SERPINF1, SERTAD1, SF3A1, SHC1, SHMT1, SHTN1, SLC12A7, SLC16A14, SLC34A1, SLC35C1, SLC4A7, SMG5, SMURF2, SNRPD3, SPAG5, SPART, SPINT2, SRD5A1, SRSF2, STIL, TAC3, TAP2, TF, TGFA, TMEM63A, TPX2, TRIL, TTC39B, TTI1, TUBG1, UBE2G1, UCP1, UNK, USP34, USP7, VSTM2L, VWA2, WNT2B, ZNF135, ZNF23, ZNF300, ZNF451, ZXDC, ZZEF1, ZZZ3

Column: ADVS-8-2101458-s013.xlsx-S_Table_8_3_GSE21032-Unnamed_338
Caption: Supporting Table 8.3  Click here for additional data file
Genes (175): ABCB8, ACAA1, ACD, ACP5, ADAMTS2, AJM1, ALG13, ANKLE2, AP1M2, APOB, ARPP19, ATAD3A, ATP11B, ATP2B1, ATP5MJ, BRWD1, CAB39, CACNB2, CCN2, CCR7, CCSER2, CD8A, CDC20, CDCP1, CDK2, CDS1, CEBPZ, CEP55, CEP70, CLDN10, CLIC1, COQ2, CPAMD8, CSNK1D, DNAJA1, DOCK6, DRC9, DYNC1LI2, DYRK1A, EBF4, ECM1, EHD2, EID1, EIF5, ERBB4, ERGIC1, ESD, F2R, FAIM2, FAM216A, FCGR3B, FFAR4, FNDC3B, FOLR2, FOXG1, FTO, GABRE, GDI1, GSR, HAUS4, HLA-DQB1, HOXC8, HSP90AB1, HSPA12A, IGFL1, INSYN1, IRAK3, IRF2BP2, ISG20, KHDRBS3, KIF13A, KIF15, KLHDC3, LAT2, LGALS1, LTBP3, MACROH2A1, MAPK11, MED9, MIS18BP1, MRNIP, MSTO1, MT1H, NCOA2, NCOA4, NDUFA12, NFS1, NFU1, NIPAL1, NOS1, NPDC1, NR1I2, NUP153, NUP98, PCDH8, PCP4, PDE1C, PDPN, PDZD7, PEG10, PEX10, PIR, PJA2, PLAUR, PNPT1, PREPL, PRR13, PSMB8, PSME1, PTGS1, PTTG1, PURB, RCN2, REEP1, RFTN1, RIPK2, RNF130, RORA, RRS1, SART1, SC5D, SCNM1, SECISBP2L, SEMA6A, SERPINA3, SETD6, SIPA1L3, SLC16A2, SLC18A1, SLC22A3, SLC25A1, SNTN, SOCS2, SOD2, SPTBN1, SRSF6, ST6GALNAC2, STMP1, STRA6, STRN, STXBP4, TACR1, TCEAL8, TFPI, TGOLN2, THAP11, TIAL1, TIMM10, TLR3, TMBIM6, TMED8, TMEM223, TMEM80, TMEM92, TNFRSF14, TPD52L1, TRA2B, TRIM16, TRIP13, TSPYL5, TXNDC16, UQCRB, UTP15, VCAN, VEZF1, VSIG4, WDFY1, WNT3, XPNPEP3, XPO7, ZCCHC17, ZNF585B, ZNF638, ZNF7, ZWINT

Column: ADVS-8-2101458-s013.xlsx-S_Table_8_3_GSE21032-Unnamed_339
Caption: Supporting Table 8.3  Click here for additional data file
Genes (173): ABCG1, ACSL1, ADAM9, ADCY7, ADCY9, AGFG1, AGO2, AHCY, APEX2, APOE, AQP1, AQP7, ARF4, ARGLU1, ARR3, ASB13, ATP4B, B9D2, BCHE, BCL2, BCL7B, BDH1, BMP5, BNIP3, CACNB3, CALU, CAMK2N1, CC2D2A, CDK16, CDKN2D, CHCHD10, CLCN7, CLEC3B, CNGA3, COL22A1, CTSL, CWC27, DMAC2, DRG1, DUSP6, DUSP7, DVL1, EI24, ELP5, ENPP2, EPM2AIP1, EZR, F12, FARS2, FAT3, FIBP, FOXD3, FUCA1, FZD4, G6PC2, GALK1, GNAS, GRAP2, GSDME, H2AC20, H2AZ2, HSPG2, HSPH1, IFFO1, IGFBPL1, IMMP1L, ITM2C, ITSN1, KIAA1217, KLHL13, KRR1, KRT35, LIG1, LMLN, LPGAT1, LRRC40, MACROH2A1, MAP2K1, MAPK6, MCM7, MDC1, MED14, MFGE8, MICB, MR1, MRAS, MRPL11, MRPL30, MSRB1, MTARC2, MTFR1, MYOCD, NBL1, NCOA1, NECTIN4, NIF3L1, NME5, NPY2R, NRIP1, NT5C3B, OAT, OTUD7B, PAFAH1B1, PCK2, PGM3, PIK3IP1, PLEKHF1, PMP22, POLD1, PPIA, PPM1F, PPP2R5C, PRKAR2B, PRSS23, PSAP, PSME2, PSTPIP1, PTPN1, PTPN11, RAB25, RAB3GAP2, RAD21, RAD23B, RADX, RCBTB2, RCOR3, RD3, RIF1, RPL36, RPL7A, RPS29, RPS6KA5, RRM1, RSF1, SEMA3F, SERP1, SF3A2, SGSM2, SLC18A2, SLC22A4, SLC25A28, SLC30A6, SLCO3A1, SLK, SMARCE1, SOD2, SRSF10, STK32B, SUV39H1, SYNGR3, SYPL1, TACR3, TAGLN2, TAOK3, TBX3, THRAP3, TLR1, TLR7, TMEM14B, TMEM209, TMEM47, TMEM79, TNNT2, TOB1, TP63, TSPO, TXNRD1, UGT2B17, VILL, WNT3A, ZMIZ1, ZNF524, ZNF704

Column: ADVS-8-2101458-s013.xlsx-S_Table_8_3_GSE21032-Unnamed_340
Caption: Supporting Table 8.3  Click here for additional data file
Genes (168): ABCC10, ADAM12, AKR1B1, AMPD2, ANG, ARHGAP6, ARL14, ASCC3, ASIC1, ATF5, ATP2C1, ATP2C2, AVIL, BAX, BCL6, BCOR, BLZF1, BRD3, CACNB4, CCDC117, CCRL2, CD14, CD2AP, CD74, CDH19, CENPV, CHD4, CNGA4, CNMD, CRLF3, CTNNAL1, CTSS, CYB5D1, CYP20A1, CYP27B1, DHX34, DMTF1, DNM1L, DOCK7, DTD1, DTL, DUSP9, DVL2, DYNC1I1, EFNA2, EMG1, EMID1, ENDOD1, EXOSC4, FAM3B, FANCI, FMO1, GALM, GALNT11, GGTA1, GLUD1, GPC3, GRK3, GZMA, H2AC8, H2AZ1, HELQ, HES1, HEY2, HIP1R, HNRNPDL, HSPD1, IL2RB, ITGA2, KAZN, KLHL5, KRCC1, LRRC8C, LRRK1, LTBP3, MAEA, MAFK, MAP3K8, MAST2, MCM3, MGST1, MIIP, MMP1, MSX2, MTIF3, MXRA7, NBR1, NDEL1, NDUFB7, NDUFS1, NMT2, NPAS3, NRP1, NSG1, NUCKS1, NXN, OGDH, PARP4, PDCD6, PINK1, PIWIL2, PLAGL1, PPID, PPM1F, PPP1CB, PPP2R1A, PRORP, PSMC2, PSORS1C1, PTEN, PTPN6, PTX3, PXYLP1, RAC2, RALA, RB1, RCSD1, REEP4, RFC3, RHOQ, RPS3A, RPS6KC1, RRM2, RUNDC3A, RXRA, S100A7, SACK1D, SAP30, SCARF2, SCUBE1, SDHAF1, SEPHS1, SERINC1, SERTAD1, SH2D3A, SHKBP1, SKIC8, SLC20A1, SLC25A13, SLC35A3, SLC37A1, SLC38A12, SLC75A1, SLC7A14, SNTB1, SOX2, STAM2, TBC1D9B, TBXA2R, TMED3, TNNT1, TPCN1, TRAM1, TRIB1, TRIM37, TRIM44, TXNIP, UACA, UBAP1, UBR2, VPS8, WDR6, WNT4, ZBTB2, ZBTB38, ZNF235, ZNF385A, ZWINT

Column: ADVS-8-2101458-s013.xlsx-S_Table_8_3_GSE21032-Unnamed_341
Caption: Supporting Table 8.3  Click here for additional data file
Genes (168): A2M, ABAT, ABCD3, ACADVL, ACSL4, ADAM15, AK4, APH1A, APOO, ARHGEF3, ARSG, ATP2A3, BCKDHB, BEX3, BLTP1, BOC, BUB1B, C3, CASD1, CDT1, CEP57, CERS2, CHPF2, CKAP5, CKS1B, CLDN6, CMTM3, CPEB4, CRB3, CREM, CST7, CTF1, CTNNA1, CTSH, CYP17A1, DHFR, DHRS1, DIS3L, DNM2, DPY19L4, DTX4, ECH1, EDN1, ELK3, EML2, EPHA1, FAM50A, FBXW11, FCN1, FIGN, FKBP2, FNDC3B, FOLR1, GATM, GIT2, GLT8D1, GNA12, GNAZ, GNPNAT1, GPATCH4, GPNMB, GPRC5A, GRB7, GRIN1, GTSE1, HLA-DMA, HNRNPA2B1, HSPA2, IDI1, IFI44, IGSF10, IL2RA, ISCA2, ITIH1, JAM2, JAM3, KCNJ14, KMT2A, KRTAP11-1, LAG3, LAMA3, LGALS3, LMBRD1, LSR, LUZP1, MAGEA6, MAP3K7CL, MAP4, MCM3, MCTP1, MKRN1, MLYCD, MSMO1, MTHFD1, MTUS1, MYLIP, NAGS, NDFIP2, NFE2L1, NMI, NNMT, NR2F1, NRP1, NUAK2, OLAH, OR2L2, OR8S1, ORC5, OSBPL10, OSM, PACSIN2, PAICS, PBK, PDLIM1, PGLS, PITPNC1, PLK2, POLD1, PPM1A, PPP3CA, PRDX4, PTK2B, R3HDM2, RAC1, RBPMS, RECQL4, RETN, RPRD2, RSPO1, SCD, SERPINH1, SGK1, SH3PXD2A, SINHCAF, SLC20A2, SLC38A7, SLC4A7, SLC7A6, SOX4, SP4, SQLE, ST3GAL1, ST8SIA4, TBCB, TCF12, TCF15, TGOLN2, TM7SF2, TMEM229B, TMEM54, TNFRSF10B, TNFRSF11B, TOM1L2, TPM4, TRIB3, TSC2, TWSG1, UPK1B, UQCC1, USP15, USP49, WNT5A, ZAP70, ZNF24, ZNF561, ZNF681, ZNF704, ZSCAN12

Column: ADVS-8-2101458-s013.xlsx-S_Table_8_3_GSE21032-Unnamed_342
Caption: Supporting Table 8.3  Click here for additional data file
Genes (169): ABO, ACACB, ADA2, ADSL, AK3, AKR1B1, AKR1C1, ALDH3B2, ANK3, APOM, ATG2A, ATR, BANF1, BHLHE40, BIRC3, BLNK, C1QTNF3, C1orf21, C3AR1, CAMSAP1, CASP1, CASP6, CBX5, CCNE1, CDC50A, CEP152, CFAP210, CHMP1A, CHN1, CNTNAP3B, COPB1, CREB5, CREBBP, CREM, CTDSP2, CTPS2, CYP26B1, CYP4Z1, DAB1, DCAF12, DCPS, DMD, DOK4, DUOXA1, EGR3, EIF3E, ERLIN2, FANCL, FGL2, FJX1, FRMD4A, GBE1, GGH, GPR34, GPRC5C, GRN, GYPC, GYS2, HDC, HLA-C, HSPA2, HTRA1, IGF2BP2, IQGAP2, IRF8, IVD, KDF1, KHDC4, KIF12, KIF3B, KIFAP3, KLK1, LHFPL2, LIPA, LLGL2, LRP8, LY6D, MAGI1, MARVELD1, MAST1, MEA1, MGST1, MLEC, MRPL34, MRPL58, MS4A8, MT2A, MTFR2, MYL9, NADK, NFU1, NFYB, NOG, NRIP1, NUP153, OAF, OPHN1, OR52B2, ORC3, PAK1, PCCB, PDSS2, PIM2, PKD2, PKIB, PLEKHF2, PLXDC1, PMM1, PNRC1, PPP1R8, PTGDS, PTN, PTPN6, RAB3IP, RAB5A, RASSF5, RDH14, RHBDF1, RPL18A, RPL21, S100A10, S100A11, SAP18, SC5D, SCNN1A, SEC22B, SEH1L, SERPINF1, SGCB, SGTA, SH2D1A, SLAMF1, SLC29A3, SLC41A1, SLC44A1, SLCO2A1, SLCO4C1, SLPI, SMG1, SNTB2, SPC24, SRSF6, STXBP1, SUN1, TBL1X, TBL1XR1, TFAM, TFAP2B, TFF3, THRB, TIMM13, TK1, TNC, TNNT1, TRIM14, TRIO, TRPS1, UBA3, UBA6, VANGL1, VMA12, WIPF2, WNT3A, WNT5B, ZDHHC17, ZNF101, ZNF615, ZNF644, ZZEF1

Column: ADVS-8-2101458-s013.xlsx-S_Table_8_3_GSE21032-Unnamed_343
Caption: Supporting Table 8.3  Click here for additional data file
Genes (171): AAMP, ABCC5, ABLIM1, ACADS, ACAT2, ADAMTSL3, ADORA3, ALOX15, ANGPTL1, APLF, APOLD1, ARHGAP22, ARHGDIA, AS3MT, ATP10B, ATP9A, BBX, BEST2, C11orf24, C22orf39, C3AR1, CASP1, CCDC30, CCDC9, CCL18, CCL2, CCNB2, CDC40, CDC7, CDCA8, CEP170B, CERS4, CHRNA9, CITED2, CKMT1B, CLDN7, CNOT1, CRBN, CRNKL1, CST7, CTSC, CXCR4, CYP4A11, CYRIB, DEPP1, DHX16, DIABLO, DIAPH3, DLG5, DPP10, DUSP1, DUSP5, EDA2R, EGR3, ERLIN1, EVPL, EXOC6, F11R, F3, FCHO1, FILIP1L, FOSB, FXR2, FZD2, GATA6, GDI2, GLG1, GLUL, GSPT2, HACD2, HEBP1, HLX, HMG20B, HOXA6, IQSEC1, KIAA1217, KIF18A, KLF9, LETMD1, LST1, LTBP3, M6PR, MAD2L1, MAGEH1, MAN1C1, MAP2K4, MARCKSL1, MEIS2, MFGE8, MPHOSPH6, MPV17L, MPZL1, MTF2, MUC1, MX1, MYH14, N4BP3, NAV1, NBN, NFKB2, NR2F1, NR2F2, NRG1, NRGN, NUCLEOLIN, NUDCD3, NUP210, OR4E2, OR51V1, ORC4, PALM2AKAP2, PAPSS2, PBRM1, PGF, PHACTR4, PHF10, PIK3CG, PLK1, PLS1, PLSCR1, PNLIPRP2, POLE, POSTN, POU6F2, PTGDS, PTGR1, PTPRC, RABGAP1, RAC1, RCC1, RGL1, RNF144B, RPS25, RPS6KA1, SCP2, SDC1, SDCBP, SEC61B, SEMA4C, SH3BGRL, SH3BGRL3, SLC16A5, SLC25A10, SLC25A13, SLC26A2, SLCO1A2, SLURP1, SMC3, SMPD1, SMURF2, SNRPC, SORL1, SQLE, SRSF7, SSBP1, SYMPK, TADA3, TBC1D4, TIMP2, TMEM151A, TOR1AIP2, TRH, TSPAN3, UBAP2L, UBQLN2, UTP15, VEGFC, WNT6, YIPF3, ZNF177, ZNF264

Column: ADVS-8-2101458-s013.xlsx-S_Table_8_3_GSE21032-Unnamed_344
Caption: Supporting Table 8.3  Click here for additional data file
Genes (172): AATF, ABR, ACTN2, ADAM11, ADGRL3, ADNP2, AJAP1, AK9, AKAP3, ALKBH7, ANKRD28, APOM, AQP1, ARHGAP32, ARHGEF5, ATF5, ATP23, BCS1L, BHLHE40, BIK, BTG2, C6orf136, CAV1, CAVIN2, CBLB, CCL4, CCL7, CD302, CDK8, CGAS, CHUK, CKMT1B, CLASP1, CLIP4, COL4A1, CREG1, CRELD2, CRIP1, CSTPP1, CYFIP2, CYP2J2, CYSRT1, DCUN1D1, DDHD2, DDIT4, EBNA1BP2, EFEMP2, EFHD1, EIF4A1, ELN, FABP7, FBXL4, FIBP, FNIP1, FOXF1, FOXF2, FOXG1, FOXM1, GCSH, GGACT, GPD2, GPR137, GPX1, GREM1, GRIK2, GRIN2C, GRK3, H2AZ1, HCCS, HFE, HNRNPM, HOPX, ID1, IFIT1, IFT20, IL7R, INTS6L, IRX2, JUND, KASH5, KAT8, KIF15, KLK10, KRT4, LMNB1, LYN, MAN1A1, MAP2K3, MCM6, MED23, MGAT4A, MRPS11, MT3, MTHFD2, MYH10, NCAPG, NECTIN1, NET1, NHP2, NKX2-5, NUCB1, OGA, OR5L2, PAK2, PAPPA, PAX6, PCDH18, PCNX1, PDE4A, PDZRN3, PFDN4, PGM1, PGM2, PHKA2, PHKB, PIK3R2, PLEKHA2, PLEKHA4, PPIP5K2, PRAG1, PRMT3, PRMT6, PRPF40A, PRRT3, PRTN3, PRXL2A, PSMC2, PTPRD, PVR, RAB38, RAC2, RACK1, RAP1GDS1, RASSF2, RNASET2, RTN4, RUBCN, SCAMP1, SDC1, SDHA, SEC23B, SELP, SEMA3A, SEMA6D, SGPP1, SLC22A1, SLC36A1, SMARCA4, SMC1A, SMNDC1, SNAP29, SPATA13, ST8SIA4, TBC1D8B, TCERG1, TCL1A, TIMM17A, TLE5, TMEM125, TMF1, TRHR, TSPAN3, TYROBP, UQCR11, VRK2, VSX2, WNT7A, WSB2, YES1, ZCWPW1, ZNF212, ZNF324B

Column: ADVS-8-2101458-s013.xlsx-S_Table_8_3_GSE21032-Unnamed_345
Caption: Supporting Table 8.3  Click here for additional data file
Genes (166): ABCD2, ABCG5, ABLIM1, ADI1, ADSL, AIFM1, AK8, APLN, APOL2, ARC, ARHGEF3, ARRB1, ASF1A, ATP10D, B4GALT4, B4GALT5, BMP4, C1QB, C5orf63, CABP2, CACNA2D1, CADM3, CAMP, CBY1, CCDC25, CCL2, CD81, CDC14B, CELF3, CENPU, CHURC1, CKMT2, COL6A1, CTSA, CXCL14, CYBA, DAO, DCTN5, DHCR24, DMAC2L, DNAJA1, DNAJB11, DNAJC22, DNM1L, DUSP10, DUSP6, EDA, ELOA, EXOC6B, FGL2, FOXB2, GNS, GUCY2D, GYPC, H3-4, HECTD2, HLA-C, HMBS, HMGB3, HPGDS, HS3ST3B1, HSD11B2, HSPA9, IBA57, IFFO2, IFI27, IQGAP1, IRF4, ITGBL1, ITPKB, KIF5A, KREMEN1, LAMC2, LIPA, LMAN2L, LMBR1L, LOX, LST1, MAP2K1, MAST4, MAX, MBD6, MEA1, MED16, MED17, METTL17, MFAP4, MLYCD, MMP9, MPST, MRGPRF, MRPS28, MYBL2, NEBL, NECTIN2, NFE2L2, NLRC5, NRCAM, NUS1, OASL, OR5K1, PBK, PCTP, PDGFA, PDZRN3, PERP, PFDN4, PITRM1, PLEKHH2, PPP3CC, PREX2, PRPS1, PSAP, PTGES3, PTP4A2, RAD51C, RALGAPA2, RASSF5, RBMS3, REL, RNASE4, RRAS, RRP8, SCFD2, SERTAD1, SIM2, SKIC2, SLC17A6, SLC22A3, SLC25A23, SLC35A1, SPATA13, SQSTM1, SRSF2, ST8SIA2, ST8SIA4, STARD13, STAT5B, SUSD6, SV2B, SVIP, SYNPO2, TACR2, TAL1, TGFB2, TLE5, TLE6, TMEM135, TRIM24, TSG101, TSHB, TSPAN9, TXN, UACA, UBA3, UBE2N, UBR2, VCAN, WDR35, WFDC5, WNT7B, ZNF536, ZNF600, ZNF653, ZNF770, ZNF91

Column: ADVS-8-2101458-s013.xlsx-S_Table_8_3_GSE21032-Unnamed_346
Caption: Supporting Table 8.3  Click here for additional data file
Genes (166): AAK1, ABCG8, ANKFY1, ANP32A, AQP12A, AREG, ARFGEF3, ARID4B, ASPA, ATP11B, ATP9B, BICDL2, C9orf72, CACNA1G, CANT1, CCT8, CDC27, CDKN1A, CENPF, CENPQ, CLGN, CLIC1, CMTM6, COL2A1, COX6A2, CPE, CSF1, CSRNP2, CSRP1, CSTB, CYP2C9, CYP51A1, DBI, DDX27, DISP3, DLG1, DSCC1, DSTYK, DUSP8, EEF1A2, EFCAB12, EIF5B, FAM174B, FAM32A, FBP1, FMOD, FOXM1, FTL, GGT1, GINS1, GINS3, GRK6, GSTA2, GTSE1, H2AC13, H4C9, HEY1, HJURP, HMOX2, HPSE, HSPA5, IBSP, IDH3B, IL18, ISCA1, ITGA7, JARID2, JUND, KCNA7, KCTD12, KIT, KLF12, LONP2, LPCAT2, LRP8, LTBR, LXN, MAOA, MAPK1IP1L, MB, MCF2L2, MED25, MED26, MELTF, MKLN1, MOSPD1, MTDH, MTMR9, MTRF1, NDUFB6, NPHP3, NUDCD3, ODF2, OPA1, OR1E1, OR2L13, PARK7, PBK, PDE4A, PDE6A, PDK4, PGGT1B, PGM2, PHLDA2, PIBF1, PIEZO1, PLPP3, PMM1, POFUT2, PPP2CB, PRIM1, PRKCD, PTK7, PTPRE, RAB7A, RABGAP1L, RAC1, RAD51B, RALB, RFWD3, RFX5, RHOQ, RNPC3, ROBO1, RPL13, RPL34, RSRP1, S100A11, SCUBE2, SERPINB1, SFPQ, SFRP1, SLC22A2, SLC25A38, SLC29A3, SLC35D1, SLC7A1, SLF2, SLK, SMIM7, SP5, SRM, STOML1, STRA6, SYNGR2, SYNM, SYNPR, SYTL4, TCAF1, THRAP3, TLE4, TM7SF2, TM9SF4, TMEM117, TMEM134, TMEM67, TMEM97, TSHR, TTL, TUBGCP2, TUBGCP4, UGP2, USP14, WNT8A, ZFP1, ZSWIM4

Column: ADVS-8-2101458-s013.xlsx-S_Table_8_3_GSE21032-Unnamed_347
Caption: Supporting Table 8.3  Click here for additional data file
Genes (159): AASDHPPT, AKAP12, AKAP6, AMOTL2, ANGPTL4, ANKRD13C, ANKRD28, ANXA4, ARHGDIB, ARID3A, ARRDC3, ATG12, ATP5F1D, B3GALT2, BATF, C19orf12, C5, CABP7, CARTPT, CCL20, CCNE1, CCR2, CDC20, CDC42EP3, CDC7, CDK6, CDO1, CEBPB, CENPF, CFAP90, CNDP2, COX5A, CRABP2, DCK, DENND3, DENND4A, DEPDC7, DMPK, EBAG9, ECD, ECM1, ELAPOR2, ERBB4, FARP1, FCHO2, FECH, FZD8, G0S2, GCDH, GGCT, GK, GLRX5, GOLGA8B, GPR65, GUCY1A1, H1-0, HDAC5, HERC1, HOXA7, HOXB5, HS6ST2, HSPA5, HYCC1, IDH2, IFT25, ITGB4, ITPKA, KLF10, KLF6, KLK6, LAMA1, LDHAL6A, LGALS3BP, LGALS8, LRIG1, LUM, MALSU1, MCAT, MED27, MLF2, MMP1, MMP2, MTF2, MTRF1, MUTYH, MYL5, N4BP2L1, NCKAP5, NCOA3, NDEL1, NECAB3, NEO1, NOS1, NR1D2, NUP93, NVL, OR4D1, OR5L2, PABPC1, PDPN, PENK, PIK3CD, PKP4, PLEK, PNPLA7, PREB, PREP, PRKCA, PSMB2, PSMB7, PSRC1, PTK2, RAF1, RBM39, RFC3, RGS22, RLIM, RNF168, RPS7, RUNX1, SCD, SERINC3, SERPINA9, SFTPA1, SGF29, SIN3A, SLC22A4, SLC25A12, SLC38A2, SLC49A3, SLC6A6, SLC9A3, SNX10, SNX5, SORD, STK38L, SYCP2, TBC1D15, TBC1D4, TBL3, THBD, TM6SF1, TMEM126A, TOR1AIP2, TRHR, TRIL, TSLIG3A, TUBA1B, TXNL1, TXNRD1, TXNRD2, USP19, UTRN, VAC14, WNT8B, ZCRB1, ZFYVE1, ZNF32, ZNF593

Column: ADVS-8-2101458-s013.xlsx-S_Table_8_3_GSE21032-Unnamed_348
Caption: Supporting Table 8.3  Click here for additional data file
Genes (166): ABCC1, ABCC3, ABR, ADGRA3, ALDH3B1, AP1S1, APEX1, APOOL, ARHGEF15, ARL5A, ARNT, ARSI, ATP1B1, BBS9, C1D, C5AR1, C8orf48, CA5A, CAV2, CAVIN1, CCNI, CCR9, CDC45, CDK2AP2, CDK6, CDKL5, CFL2, CGAS, CHAT, CIB1, CITED2, CLK4, CTCF, CX3CR1, CYBB, DNASE1L3, DUSP1, ECT2, EDAR, ELAPOR1, EMP2, ENO1, ERBB3, EXT1, F13A1, FAM234B, GAGE1, GALNT17, GFPT2, GRINA, GRPEL1, H2BC9, HBEGF, HSCB, HSPA14, IGF2, IL33, IMPG2, INTS2, IRF8, ITGA2B, JUP, KIFC3, KXD1, LARP4B, LDB2, LDHA, LGMN, LIG3, LRSAM1, LSM5, MAFB, MAGEC1, MALL, MAP1B, MAP3K5, MED10, MED7, MMACHC, MOCS1, MSH6, MTMR14, MTUS1, MYC, MYH9, NBR1, NOX4, NPTN, OGDH, OGFOD2, OIP5, OLFML3, OLIG2, OSCP1, PACSIN2, PALLD, PDE4B, PDK3, PDK4, PDP1, PDXK, PEPD, PIF1, PKNOX1, PLS1, POLR2E, POU2F2, PPP1R35, PRKACA, PRODH, PRRX1, PURA, RAB36, RALBP1, RAP1A, RASL12, RECK, RNF144B, RRP12, RRP15, S100A6, SAMHD1, SCFD2, SEC61B, SIAH1, SLC22A5, SLC27A6, SLC4A7, SNRNP27, SPATS2L, SPPL2B, ST3GAL3, SULT1B1, SYT8, TAF5, TAGLN2, TDP2, THBS3, TLR6, TM4SF1, TMC5, TMEM163, TMSB4Y, TPX2, TRIM28, TRIM59, TRIM8, TRPS1, TSPAN13, TXNL4B, UBL3, UBQLN1, UCP2, VAT1, VRK3, WFDC9, WNT9A, YDJC, ZBTB32, ZC3H7A, ZDHHC24, ZDHHC5, ZFY, ZMYM3, ZNF117, ZNF148

Column: ADVS-8-2101458-s013.xlsx-S_Table_8_3_GSE21032-Unnamed_349
Caption: Supporting Table 8.3  Click here for additional data file
Genes (162): ACKR3, ADHFE1, AGRN, ARHGEF1, ARMH4, ASCC3, B2M, BCAP29, BCL2L2, BPHL, BTBD6, CASP10, CCL17, CD200, CEBPA, CEBPD, CHSY1, CNOT2, COL11A1, CPS1, CREB3L4, CRISP1, CRYZL1, CSF1, CSNK1A1, CST7, CYB561, DMBT1, DNAJC13, DRD2, DRD4, DSC2, DTL, EEIG1, EIF3I, EMP2, ETHE1, FAT3, FBXO28, FBXO34, FCER2, FH, FOXP2, FTH1, GBP1, GDE1, GINS1, H2AC14, HACD3, HBQ1, HELZ, HNRNPA2B1, HNRNPR, HSP90B1, IFITM3, IFNGR2, ILF3, INHBA, INSIG2, IQCE, IVL, KIF1C, KRT8, LAMTOR2, LAMTOR5, LIG3, LILRB2, LPAR6, LTBP2, LUC7L3, MATN4, MBP, MCF2L, MCM3, MDK, MED20, MEGF9, MOB3A, MOCOS, MRPL34, MT2A, MYCT1, NACA, NCAPG2, NCF4, NCK2, NEURL1B, NPTXR, NQO2, NRP2, OPN1MW2, PANK1, PCLAF, PDCD10, PFN2, PGAM1, PGAM2, PGBD1, PKD2, PLA2G2F, PLAAT5, PLCB1, PLCXD2, PLXNA4, PM20D2, POSTN, PPM1K, PPP1R12A, PPP1R14A, PPP1R3C, PRKACB, PRPF19, PRR3, PSMF1, PTHLH, PTP4A2, PYGM, PZP, RAB31, RAF1, RAP1B, RBBP6, RBFOX1, RECK, RNF6, SEPHS2, SERPINH1, SLC27A2, SLC2A11, SLC7A14, SLN, SMC1A, SNU13, SOCS1, SOX12, SOX9, SPTBN1, SSB, ST3GAL3, SUZ12, TACR1, TARP, TCF20, TCF3, TGIF2LY, THBD, TMPO, TNFAIP2, TRIM54, TSR1, TYMS, UBE2H, UBR5, USP53, VASP, VAV1, VPS26A, VXN, WASL, WNT9B, ZFHX3, ZFYVE21

Column: ADVS-8-2101458-s013.xlsx-S_Table_8_3_GSE21032-Unnamed_350
Caption: Supporting Table 8.3  Click here for additional data file
Genes (161): ABCC8, ACP5, ADAM10, ADAM23, ADAR, ADM, AFDN, ANXA10, APRT, ARHGAP8, ARL4D, ATOH1, ATP2B1, AURKB, BAG1, BDH2, BMP2, C5orf63, CARS2, CASK, CAST, CD37, CDH2, CERK, CLASP2, CLN8, COL6A2, COPB1, COX5A, CRMP1, CRTC3, CRYZL1, CTTN, CXADR, CXCL6, CYP8B1, DHX30, DLGAP1, DMRTC1B, DPP6, EGR1, EIF4EBP2, EIF5A2, EMD, ENPEP, EXT1, FAM174B, FANCA, FHOD3, FMO5, GJA1, GNB4, GOLGA7, GPR27, GPR68, GPX7, GSN, H2AC6, HCFC1, HES1, HOMER3, HOXC6, IFI6, IL10, JCHAIN, KATNAL2, KATNB1, KCNE4, KIF20B, KIF5C, KRT25, KXD1, LATS2, LDB2, LGALS4, LMNA, LRRC10B, LUC7L3, MAN1A1, MAP2K1, MPP3, MSR1, MTBP, MTRF1L, MTSS1, MYCN, MYEF2, MYLK, NARS1, NDUFV2, NEK2, NELFCD, NHLRC3, NKX6-1, NQO2, NR2F1, NSG2, NUP153, OLFML2B, PARM1, PC, POLA1, PPARGC1A, PPP3CB, PRDX3, PRKACG, PSG9, PSMA8, PTPN13, PYCARD, RAD23A, RAP1GAP, RBM15B, RFC2, RMND5B, RPL23A, RPL8, RUVBL2, S100A13, SAP18, SASH1, SATB1, SCAMP1, SEC23A, SEC24A, SEC61G, SEMA7A, SERPINI1, SH3BP5, SIRPB1, SLC24A2, SLC31A1, SLC39A10, SNAP23, SNX5, STARD7, SUN2, TBX20, TBX21, TCEAL2, TCF15, TIMM50, TJP2, TLE4, TMED10, TNFRSF10C, TOMM20, TP53BP2, TRIM52, UBE2D3, UBE2F, USP18, WDR59, WFDC1, XCL1, YIPF6, ZNF254, ZNF420, ZNF583, ZNRF1, ZWINT

Column: ADVS-8-2101458-s013.xlsx-S_Table_8_3_GSE21032-Unnamed_351
Caption: Supporting Table 8.3  Click here for additional data file
Genes (162): ACADVL, ACSL3, ACVR2A, AFMID, AIP, AKT3, ALDH1A1, ANAPC1, ANKRD17, ANOS1, AQR, ATG4D, ATIC, ATP2B1, ATRX, BARX1, BCAT2, BCL3, BMPR1B, C9orf85, CADPS, CASP1, CBX5, CD2AP, CD34, CDH2, CEP63, CERK, CHD4, CITED2, CLDN10, CMBL, CNIH1, CNTNAP1, COPS8, COX7A1, CP, CST6, CTNND2, CXCL14, DAAM1, DCN, DCUN1D1, DLD, DTWD2, DUSP5, ELOB, ELOVL1, ELP2, ESCO2, EXT2, FAM171A1, FAM174A, FGFR2, FIGNL1, FKRP, FRAT2, GABRB1, GCN1, GHSR, GJB1, GMFB, GON7, GPATCH2L, GPC4, GPR132, GTPBP10, H1-2, H2AC4, HK2, HNRNPA3, HOXD12, IARS1, IFITM10, IL36B, ISCU, JAG2, KIF14, KRT36, LMTK1, LOXL2, MAN1A1, MAX, MCM8, MLLT3, MPZL1, MSRB2, MYO7A, NDUFS1, NEMF, NES, NODAL, NPTX1, NR0B2, NR1D1, NUP62, OLA1, OPN3, OR1J2, PACS1, PDE8A, PDLIM4, PDLIM5, PDSS1, PEA15, PEX11B, PFDN1, PLIN2, PMAIP1, PPM1E, PPM1H, PPP1R1A, PRC1, PRKD3, RAB2A, RANBP1, RASA3, RBFOX3, REL, RHOB, RNF20, RO60, RPL3, RSPO4, RYR1, SELL, SERPINE2, SERTAD4, SLC30A5, SLC68A1, SMARCA5, SOD2, SPAG6, SPARCL1, STK35, STX18, SULT2A1, SWAP70, SYT9, TCIM, TCP11L1, TF, TFAP2A, TFB2M, TIAM1, TIMM23, TLX1, TMC5, TRMT61A, UCP2, UEVLD, VBP1, VDR, VEGFA, WTAP, XCL2, ZFP2, ZFP3, ZMAT1, ZMAT5, ZNF503, ZNF85

Column: ADVS-8-2101458-s013.xlsx-S_Table_8_3_GSE21032-Unnamed_352
Caption: Supporting Table 8.3  Click here for additional data file
Genes (160): AASS, ADAMTS18, ADORA1, AGTR2, ALB, ANGPTL2, ANXA10, ANXA2, APOM, ARID5B, ARPC4, ATOSA, ATP2B1, ATXN1, BLM, BMP1, BPIFA1, BRD2, C1orf162, CACNA2D2, CAPSL, CARD10, CCDC174, CCNP, CEP164, CHKA, CHRNG, CLIC6, CLIP4, CMPK2, CNN2, COL9A3, CREM, CSNK2A2, CTNNBL1, CTSD, CX3CR1, CYBC1, DBX1, DHRS1, DYSF, ECI2, EEF2K, EIF3B, EMD, FABP5, FAM171B, FASTKD4, FBLN1, FKBP4, FNDC3B, FOSL1, GADD45G, GALE, GAPDH, GINS2, GOLPH3, GPHN, GRIA2, GSS, H2AC18, HELZ2, HIVEP2, HLA-DRA, HLA-E, HMGN5, IFI27L2, IPPK, ITPRIPL2, IYD, JAK3, KIF11, KIF23, LCN2, LGALSL, LPXN, LUC7L, MAT1A, MAT2A, MCM3AP, MCUR1, MIA, MLN, MMP1, MMP14, MRPL39, MRPL49, MYBL2, MYBPC2, MYO19, NBEA, NCOR1, NFATC1, NPL, NPTN, NUCKS1, OR10J1, OXR1, PAFAH2, PAPPA2, PASK, PCNA, PCYOX1, PDGFA, PICALM, PNN, PPIC, PPP1R15B, PPP1R17, PPP1R2, PPP2R5E, PRAME, PRKACA, PRKRIP1, PTBP2, PTPRD, QKI, RAB11FIP4, RBM3, RELA, RGS17, RHOH, RHOQ, RNASE1, RNF166, RPL13A, RPL34, RPL5, RPL7L1, RPS5, RPS6KA2, RRM2, SACK1H, SELENOW, SELP, SGK3, SLC22A2, SLC35D2, SLC44A5, SNAP23, SNN, SOD2, SON, SPP1, ST6GALNAC4, STAMBPL1, TCP1, TEX10, TFDP1, TFRC, THAP1, TOX2, TRIM45, TUBA4A, UBXN10, WASHC2C, XBP1, ZEB2, ZFP91, ZNF266

Column: ADVS-8-2101458-s013.xlsx-S_Table_8_3_GSE21032-Unnamed_353
Caption: Supporting Table 8.3  Click here for additional data file
Genes (157): ACE2, AKAP1, ALCAM, ANXA1, AP5M1, ARK2N, ARL4D, ARRDC1, ASF1B, ASPA, ATP8B4, BAZ1A, BHLHE40, C8A, CAPN7, CASP2, CCAR2, CCDC88A, CCNQ, CD52, CD79B, CD86, CDH19, CES1, CFAP418, CISD1, COX8A, CTSH, CUX1, DAB2, DDX27, DHCR24, DHX9, DNAJA1, DNM1L, DUSP2, DYRK1A, ELF5, ENOSF1, EXOC4, EXTL1, EZH2, FANCI, FECH, FGF20, FLNA, FOXC2, GPT, GRK5, H2AC20, H2AZ1, HINT3, HOXB13, HOXC9, HOXD11, HSP90AA1, IDO1, IFIT2, IRAK1, IREB2, ISG15, KCNT2, KDSR, LIMK2, LIPE, LPIN3, MACC1, MAP4K3, MCCC2, MDH2, MEIS2, MIEF1, MMP2, MRRF, NAA16, NCOR2, NDFIP1, NFE2L3, NOA1, NR1I2, OR4F3, ORAI2, PABPC4, PAK5, PCK2, PEG3, PFKP, PLPP3, PLXNC1, POLA2, POU2F3, PRICKLE1, PRKACG, PROCR, PSMB9, PTGFRN, PTPRJ, RAB2A, RAB3GAP2, RAB5B, RACGAP1, RAD51C, RBM4, RBSN, RDM1, RFT1, RGS18, RHOH, RMI2, RNF19B, RNF4, RPL22, RPL27, RPL35, SDC3, SEC23A, SEMA4B, SET, SH3TC1, SHC1, SKA1, SLC23A2, SLC25A44, SLC27A4, SLC5A3, SNTB1, SNX14, SNX2, SOCS2, SPRED2, SYNGR2, SYNM, TBC1D30, TCP1, TEX15, THBS4, TIMP1, TMA7, TMEM87A, TNNI1, TPR, TRIM5, TRIM59, TRIP12, TSPAN1, TTN, UEVLD, UNC5C, UPK3B, UPP1, UQCRC1, WRAP73, WWP2, ZBTB7A, ZNF12, ZNF462, ZSCAN9

Column: ADVS-8-2101458-s013.xlsx-S_Table_8_3_GSE21032-Unnamed_354
Caption: Supporting Table 8.3  Click here for additional data file
Genes (155): ABCG2, ACADM, ACBD3, AGGF1, AIG1, ALOX15, ALS2CL, ANOS1, ANP32E, ANXA2, APEX2, APLNR, APOA5, ARHGEF7, ARMC2, ATP5PF, ATP6AP1, C14orf39, CAMTA1, CASD1, CCDC186, CCDC69, CCL16, CD2AP, CD79B, CDH6, CEACAM5, CHEK1, CHMP3, CLPP, CNOT7, CPM, CREM, DDHD1, DDX24, DHRS1, DMAC2, DMRTC2, DUSP7, EFNA3, EIF3F, EPCIP, ESM1, ESRRA, F2R, FANCD2, FBN1, FES, FXYD3, FZD1, GEMIN6, GMNN, GPR35, GRHPR, H2AC11, H2AC6, H6PD, HAP1, IL11RA, ILRUN, IMPA1, ITPK1, JMJD8, KLC1, KLHL11, LAPTM4A, LEFTY2, LIMA1, LRRC41, LRRN3, MAP2K1, MAPT, MCM4, MFSD2B, MRPS18C, MTHFD2, NCOA1, NLRP3, NR6A1, NRP1, NVL, OR2A42, PCDH7, PCYT1A, PDE4A, PEX12, PFKL, PHF1, PI4K2B, PIGR, PIP, PKD2, PLSCR1, PLSCR4, PNPT1, POC1B, POLG, POTEM, PPA1, PRADC1, PRKD1, PRLHR, PRR5L, PSAT1, PTGES3, PTPRC, PVR, RAB3B, RABGAP1L, RALGPS2, RARRES2, RASAL1, RBM25, RFX1, RGPD4, RGS5, RNF220, RNF6, RPL39, RSRP1, SACK1E, SBNO1, SCLY, SERPINE1, SLC12A5, SLC1A1, SLC25A37, SLC25A38, SLC6A7, SMARCA4, SMURF1, SNTA1, SNW1, SNX4, SOX12, SPAG5, SPOP, SS18L2, SSBP2, SUCLG2, TAGLN, TCIRG1, TIAM1, TIMM10B, TUBB4B, UTP3, VGLL3, VIP, VPS28, VPS72, WDR26, YAF2, ZC2HC1A, ZNF432, ZNF665

Column: ADVS-8-2101458-s013.xlsx-S_Table_8_3_GSE21032-Unnamed_355
Caption: Supporting Table 8.3  Click here for additional data file
Genes (159): ABHD14B, ADAMTS20, ANKRD18A, AOPEP, ARHGAP18, ASAH2B, ATAD2, ATP1B3, ATP5F1B, ATP5IF1, ATP6V0E1, ATXN1, B3GNT5, BRD10, CBX3, CCNG2, CDC42SE1, CEBPA, CEP76, CFAP20DC, CLIC4, CRYBA2, CSNK1G1, CTHRC1, CYP27B1, CYP4F2, DDHD2, DDX21, DGKQ, DIS3, DLGAP3, DPF3, EFCAB11, EFNA1, EIF1AX, ELP1, EMP1, EPB41L4B, ERAL1, FXYD3, GBP4, GIPC2, GLUD2, GNA12, GPT2, GRB10, GRIK4, GRWD1, H2BC13, HERC2, HEY1, HGH1, HMGCS2, HOXD3, IFI44, IFITM1, IFITM3, IFNG, IL15, IL3RA, ING2, ITGB2, ITGB3, KCNH2, KIF1B, KIF9, KLHL9, KPNB1, KRT27, L3MBTL4, LDLR, LIFR, LRRC26, MAD2L1, MCL1, MFAP3, MGAT5, MIER2, MPHOSPH9, MRPS18B, MTARC2, MTDH, MX2, MYRIP, NAA38, NACC2, NPR3, NTRK2, NUMB, NUP54, OLFML2B, OR2V2, P2RX1, PCDH9, PDE5A, PFKFB3, PLEKHF2, PLOD3, PLPPR3, PPP1R15B, PRELID2, PRG4, PRKG1, PRUNE1, PTPN11, RAB1A, RABAC1, RABGAP1L, REEP1, RER1, RGS20, RHAG, RHCE, RNASEH2B, RNF145, RNF39, RPLP2, RPS15A, RPS20, RPS6KB2, RXRB, S100A3, SAC3D1, SHISA3, SIVA1, SLC10A7, SLC25A10, SLC25A24, SLC2A6, SLC35A2, SLC5A12, SMPDL3B, SNF8, SSPN, SYT17, TACSTD2, TADA3, TAF9, TGS1, TMCC2, TMED2, TMEM184A, TMSB4Y, TOR1AIP1, TRA2A, TRA2B, TRIM59, TSPAN13, TUBA1A, UBXN8, UFSP2, UGDH, UPF3A, USP2, VIPR1, WWOX, ZDHHC5, ZNF274, ZNF678

Column: ADVS-8-2101458-s013.xlsx-S_Table_8_3_GSE21032-Unnamed_356
Caption: Supporting Table 8.3  Click here for additional data file
Genes (152): ABCC3, ABCF2, AHCYL1, ALX1, ANXA11, AQP1, ARHGAP24, ASAH2B, ATG12, B4GALT5, C1QBP, CAB39L, CACFD1, CAPN8, CARMIL2, CASKIN2, CASP7, CBFB, CCT8, CD24, CD2AP, CDCA2, CFAP95, CILK1, CLIC1, CNOT6, CNTN6, COL14A1, COX11, CPEB4, CPM, CRADD, CTDSPL, CTNNAL1, CTSB, CUL2, CXCL1, CYFIP1, DDX3X, DENND5B, DHX32, DIO1, DUSP23, DYNLT5, EHD1, ERMAP, ERN1, FAM107B, FAM110B, FARSA, FBXL18, FZD5, GAGE8, GFPT1, GPR180, H2BC15, HK1, HORMAD2, HSPA9, HSPB1, HSPD1, IFT122, IRF8, KIF15, KLHL24, LAMA3, LAPTM4B, LHFPL2, MAML1, MAN2A2, MAP3K20, MCL1, MED14, MERTK, MMP10, MT3, MXD1, MYBL2, MYOM2, NDEL1, NDUFC1, NEMF, NIPAL1, NKG7, NOP56, NPAS2, NRP2, NUDT3, PDRG1, PIK3R1, PKP1, PLXNA2, POLR1B, POU2AF1, PPP1R10, PRIM2, PRR16, PRSS50, PSMB9, PWP2, RAB27A, RAB28, RAB3D, RAB3GAP2, RCAN2, RCBTB2, RIMKLA, RIN2, RNASEL, RPL39, RPS2, RPS27A, RSL1D1, SDE2, SECISBP2L, SH3TC1, SIGIRR, SLC10A1, SLC10A2, SLC30A1, SLC30A5, SLC44A4, SNX19, SPAG6, SPATA6, STC2, STIL, SUSD6, TAF1, TCF12, TGM2, THOC2, TMEM171, TMEM215, TMEM218, TNC, TOP2A, TOX, TRPC5, TSC22D1, TUBB6, UPB1, USP14, VAMP5, VIPR2, WDR11, XPNPEP1, YPEL3, YPEL5, ZC3H12A, ZC3HAV1, ZNF532
